Paper: PMC7131892 (part 191 of 222)
Gene lists read by software from the paper's tables and supplementary files (Rummagene). Names were converted to human gene symbols, whatever the organism studied; row order is not kept.

Column: NIHMS1554664-supplement-Sup_DataSet_6.xlsx-GO_Neuron_SCZ-Unnamed_32
Genes (156): ACO1, ACVR2B, AGBL4, AGFG1, AGXT2, AHCYL2, ALX4, AP3D1, APC2, ARCN1, ARID5B, ARL2, ASPN, ATP6V1F, BACC1, BCL6, BMF, BPNT2, CCT3, CHRNA4, CLIP1, CRMP1, CTTNBP2NL, CXADR, CYLD, CYP4F2, DAG1, DEGS1, DERL2, DGKQ, DHPS, DNAH7, DNAJB14, DST, DVL1, DYRK2, EPHA5, EPO, FBL, FBXL2, FCHSD2, FGFR1, FZD2, GALNT1, GIGYF2, GIP, GLRA1, GNB1, GP1BA, HES5, HIRA, HNRNPR, HSCB, HTR2A, IRAK3, ISG20, ITGB5, KCNJ11, KIF18A, KLC2, KLHDC3, KMT2A, LGSN, MAPRE1, MASTL, MBOAT7, MEAF6, MERTK, MKKS, MLIP, MOV10, MPZL2, MSX1, MT3, MYH7, NALF1, NAPA, NCALD, NCK1, NCOA2, NEK4, NFKB1, NHERF1, NPLOC4, NRXN2, NTMT1, NUP58, OGA, P2RX3, P2RX7, PAPOLA, PDPN, PEX5, PKM, PLA2G15, PLCG1, PMPCB, PNKD, POLE2, PPP1R15B, PPP3CC, PRPF8, PTGES3, PTK7, PTPN4, RAB14, RANGAP1, RANGRF, REP15, RFTN2, RIMS1, RPS6KB1, RPS7, SDC1, SEC16A, SF3B2, SIRT3, SLC22A2, SLC25A10, SLC26A5, SLC38A7, SLC9A1, SLC9A5, SLC9B2, SLF2, SMAD4, SPO11, SRR, ST6GALNAC6, STAT6, STX1A, SUFU, SUMO1, SYT9, TACR3, TBX1, TECR, TERF1, TERT, THOC5, THRB, TIMM10, TJP2, TLL1, TM7SF3, TNFAIP3, UNK, USH1G, USP31, VAC14, VPS33A, WDR81, WDR91, WLS, XRCC6, ZDHHC2

Column: NIHMS1554664-supplement-Sup_DataSet_6.xlsx-GO_Neuron_SCZ-Unnamed_33
Genes (150): AANAT, ACVR1, ADCY10, ADGRB1, ARFGAP1, ARHGEF7, ASCC1, ASIC1, ATG7, ATP1B2, ATP5IF1, ATP7B, B4GALT2, BANF1, BBS4, BCL9, BET1, BLM, CALD1, CASD1, CATSPER2, CCT2, CDH22, CDK5R1, CDS2, CHL1, CHMP4B, CHRNB2, CLDN5, CLDN8, CLTB, CPEB1, CRAT, CYP4F12, DDX28, DIS3, DNAI1, DNAJC1, DRD5, DYNC1LI2, EEF2KMT, EGFR, ELF2, EML6, ENDOG, ENG, EPHB1, FASLG, FBXO31, FLRT1, FOXC1, GGA2, GGT5, GLS, GLUD1, GNA13, GPD1L, GSN, H4C16, HNMT, HNRNPK, IMP3, INSIG1, IPO5, IRAK3, ITPR1, KCNA2, KHSRP, KIF5A, KLF5, LIPA, LRRC8E, LTA4H, LYN, MAP3K1, MAP3K20, MAPDA, MSH4, MYH3, MYLK2, NAA15, NAGA, NAPRT, NCKAP1L, NDE1, NEK7, NRCAM, OGDH, PARK7, PARP1, PDE12, PDE4D, PDPR, PHETA2, PIK3AP1, PLEKHA4, PPARGC1A, PPP1R9B, PRDM16, PSEN1, PSMA4, PTPRC, PYCARD, RAB38, RASA1, RBFOX2, RCAN1, RP1, RP1L1, S1PR4, SCN5A, SGSM3, SIRT4, SLC26A6, SLC27A2, SLCO4C1, SMAD1, SNX4, SNX8, SOX10, SPI1, SPTBN1, SRP14, SS18, SSR1, STAT1, SULT2A1, SYT12, TCP1, TDRD9, TEKT2, TMEM214, TNIP2, TP53BP1, TRAP1, TRIM13, TRPV4, TSC1, TSG101, TTBK1, TTBK2, TTPA, UCHL3, UGCG, USP40, VANGL2, WASL, WNT11, WNT5A, WRN

Column: NIHMS1554664-supplement-Sup_DataSet_6.xlsx-GO_Neuron_SCZ-Unnamed_34
Genes (151): ABHD17B, ABL2, ACTR3C, ADAM28, ADORA1, AKT2, ALDH1A3, AP3S2, ARFRP1, ARPC3, ARPP19, ASIC3, ATG16L1, ATP2B4, ATP6V1E1, ATXN7L3, BCL2L11, BDKRB1, BECN1, BIRC5, CABP1, CALM3, CAMK2G, CANX, CCT8, CENPO, CHRNA1, CKAP5, CLASP1, CLASP2, CLDN18, CLTB, CTDNEP1, CTSD, CTSH, CXADR, DAB2IP, DCAF6, DLX2, DNAH8, DNAJB5, DNAJC10, DNMT3A, DPYSL2, EIF3D, EIF4EBP3, ENKD1, EPHA1, EPHA4, EPHB1, EPM2A, ERBB4, ETFA, EXOSC4, FMN1, FOXA1, FOXO3, FRMD4B, FUS, FZD3, GAD1, GAK, GANC, GART, GCDH, GGT1, GLUD1, GPHN, GSDME, H3C14, HACD4, HAT1, IDO1, IGF2BP1, INA, IREB2, ITGB1, KARS1, KIF18B, LAMTOR1, LPXN, MAPK15, MAPK3, MAPT, MAU2, MEDAG, MFHAS1, MPP2, MYBPC2, MYL2, MYO5C, NFATC2, NLRC4, NOD2, NR1H2, NRG1, NUDT1, P2RX3, PARD3, PARK7, PBLD, PDE12, PDGFD, PHF13, PIM3, PKP2, PLA2G3, PPM1F, PRDM8, PRKCI, PRKCZ, PRPF8, PTBP2, QKI, RAB43, RANGAP1, RIPK2, RNF103, RNF13, ROBO1, RPA2, RTEL1, SCRIB, SDF2L1, SGCZ, SLC2A4, SLC32A1, SLC5A7, SNAPIN, SORBS3, ST8SIA6, STEAP4, STK17B, STN1, STX1A, SUN2, SVIP, TACR3, TAF10, TBX2, TERF2IP, TGFBR2, TOPORS, TRIM32, TRPM7, USP14, UTP11, VPS33A, WDR91, WNT5A, YKT6

Column: NIHMS1554664-supplement-Sup_DataSet_6.xlsx-GO_Neuron_SCZ-Unnamed_35
Genes (146): ABCA7, ABITRAM, ACVR2A, ADAP1, AHSA1, AIPL1, AMY1A, ANXA2, AP2A2, APH1A, APP, ARFGEF2, ARHGAP1, ASPH, ATF4, ATG14, ATG5, ATP1A4, AUH, AXIN1, BABAM2, BCL7B, BMPR2, BNIP3, CCL19, CCT3, CDC20, CDK5R1, CELF4, CENPA, CEP290, CHEK1, CHKB, CHMP6, CNOT7, CTH, CXCR4, DDC, DHX32, DNAJA4, DNAL4, E2F1, EIF2B1, ELOVL2, FOXO1, GABRG2, GATA3, GLG1, GMPS, HELLS, HNRNPK, HSP90AB1, ING5, IPO11, ITCH, KCNIP3, KIF25, KIF2B, KIF3B, KIRREL3, KLF6, LAMP1, LIN7B, LRMDA, MAP3K10, MAP3K20, MAPK1, ME3, MICALL2, MPPE1, MST1R, MTMR4, NAT10, NCK1, NDFIP1, NFKBIA, NME6, NMUR2, NOX4, NPC2, NPY1R, NR4A2, NUTF2, OGDH, PARD3, PARK7, PBX1, PCDH15, PDE4D, PLAA, PLCL1, PLXNB1, POLI, PPP1R16A, PPP1R1B, PPRC1, PRDM14, PRKCZ, PROX1, PSMC5, PSMD9, PTEN, PTK2B, PTN, RAB20, RAD23A, RIC1, RPA1, RPF2, RRAGA, SBF1, SEH1L, SFRP1, SHTN1, SLC25A1, SLC26A6, SLC27A6, SLC37A4, SMAD2, SNX8, SOX9, SRF, STIP1, STK3, SYT1, TBC1D13, TBL3, TBX20, TFAM, TLCD3B, TOM1L2, TRIM46, TTN, UBE2J1, UBN1, UBTF, ULK2, UNC13A, UPF3A, USP28, USP6, WDR62, WDR82, XRCC6, YKT6, YWHAE

Column: NIHMS1554664-supplement-Sup_DataSet_6.xlsx-GO_Neuron_SCZ-Unnamed_36
Genes (140): ABHD12, ACADL, ACOXL, ACTR5, ADAMTS6, ANKLE2, AP2A2, APOH, ARHGAP12, ARHGAP5, ARHGEF2, ATG16L1, ATP13A3, ATP2B2, ATP5PF, ATXN2L, CAD, CADM2, CASP14, CCT2, CDH12, CDK1, CDK5, CDK5R1, CERS3, CKS2, CNOT2, CNR1, COMT, COPB2, CTC1, CTDP1, DDX20, DMGDH, DNAI1, DNAJB1, DNAJB9, DRD2, DUSP26, DVL1, DYNLRB1, DZIP1, EGLN1, EPB41L1, ESRP2, ETF1, FMOD, FOXO1, FXR1, GBF1, GCH1, GIP, GNAQ, GOSR2, GPD1L, GRIN1, GRK3, HMGCR, HPS1, HYAL2, IFNA10, ITPKB, JAM3, KALRN, KCNJ11, KIAA0319, KIF14, KLC1, LMTK2, LRP1, MACROD2, MARK1, METAP2, MRPL27, MTMR4, MTR, NAA16, NCAPD3, NDEL1, NOC4L, NR2C1, NRP1, NUP155, PAPOLA, PAX2, PDGFD, PDGFRA, PIN1, PIP5K1C, PLA2G3, POLR2C, PPARGC1A, PPARGC1B, PPEF2, PPP2CB, PRC1, PSEN2, PSKH1, PTN, PTPN6, PYCR1, RAB11B, RANGRF, RHOA, ROR2, RPH3A, RPL12, SFRP1, SHISA9, SLC6A4, SMURF2, SNAPIN, SNX8, SPTLC2, STAG1, SULT1E1, SYT11, TAB1, TAF5L, TANC1, TBCD, TBX2, TECRL, TERF2, TFDP1, TLR9, TOMM40L, TP53INP2, TRIM63, TRMT61A, TRPM4, TTLL1, TTLL6, UBE2I, UIMC1, UTP6, VASP, VPS35, VPS35L, ZFP36L2

Column: NIHMS1554664-supplement-Sup_DataSet_6.xlsx-GO_Neuron_SCZ-Unnamed_37
Genes (130): AADAT, AGT, ALK, AP2A1, AP2M1, APCS, ARAP1, ARFGAP1, ARHGAP28, ATP13A2, ATP5IF1, ATP5MC2, B4GALT1, BCL2L11, BNIP3L, CACNA1D, CALM3, CATSPER1, CAV1, CD40, CDKL1, CENPT, CHRM4, CLC, CLIP3, CLSTN2, CMA1, CNGB1, CNOT7, CPNE6, CPT2, CSK, CTNNB1, CTPS1, DLG4, DLGAP5, DNER, DUSP22, EFNA5, EIF2AK1, FBLL1, FER, FGF12, FLRT3, GBF1, GGTLC2, GOSR1, GOT1, GPATCH11, GPR37, GUCA1B, HACD2, HDC, HNRNPC, HOXB3, HRH2, HSPD1, IFT57, IREB2, ITGB1, KAT5, KDM6B, KIF16B, KIFAP3, KIFBP, KLC1, KLF10, KLHL2, LIN28B, LPIN2, LRRC59, LRRK2, LSM1, MACF1, MAP1A, MAX, MED30, MFHAS1, MSH2, MTERF4, MTMR3, MYO1E, NAA40, NANOG, NDUFS2, NEFH, OTUB2, PANX1, PARK7, PCMTD1, PDCD6IP, PMS1, PPARGC1A, PPP1R1A, PPP1R36, PRKCZ, PRSS8, PTEN, PTPRT, PURA, RBCK1, RNF40, RPAP1, RRP9, SAMD8, SCN11A, SCP2, SDC4, SELENOS, SENP5, SERPINE2, SLC26A7, SLC6A4, SLF1, SNX25, SPTBN1, STIL, STK11, STX1A, STX6, TNNI1, TOLLIP, TUBB2B, UBR1, VAMP8, VIL1, VPS35, WDR73, YBX3, ZDHHC4

Column: NIHMS1554664-supplement-Sup_DataSet_6.xlsx-GO_Neuron_SCZ-Unnamed_38
Genes (127): ACE, ACOX1, ADORA2A, ANK3, AP3B2, APBA1, ARPC5, ATP11A, ATP6V0D2, ATP6V1G1, AXIN1, B4GALT3, BAG2, BCHE, BCL2L11, BIRC5, CACNA1A, CAPN2, CARD11, CARNS1, CBFB, CCT7, CDH16, CDIP1, CDK5R1, CDKN3, CHRAC1, CNOT4, COL11A1, CSNK2A2, CTBP1, CYP2D6, DAG1, DCP2, DDX28, DHPS, DLL1, DMPK, DYNC2I1, EGR2, EIF3E, FBXL2, FLNB, FOLR1, GATA3, GDPD3, GNAQ, GOSR1, GRK7, GRPEL1, HOXA3, HOXD3, HTR2A, HTR2B, HYOU1, IFT172, ISY1, KCNIP3, KIF20B, KIF5B, KIT, LCMT2, LMNA, LNX1, LRRK2, MAPKAP1, MFHAS1, MINDY4, MKKS, MMD, MRM2, MTRR, MYH11, MYH9, NAA25, NCOR2, NLK, NMT1, NRIP2, OMD, OPRD1, P2RX3, PARD6G, PDE4D, PDHX, PEX19, PHETA1, PLA2G4A, PODXL, PPID, PPM1M, PRKCB, PTAFR, PTPRS, PXN, RASGRP1, RCAN2, RPAIN, RRAS, RTN4, S100A1, SCUBE1, SDF2, SH3PXD2A, SND1, SNRNP70, SOSTDC1, SPAG5, SRPK1, SYCP2L, SYT11, TADA2B, TDP2, TEX14, TFCP2L1, TGFBR2, TNNC1, TRPC4, TRPV4, TSSK6, TUBGCP6, UBA2, USP48, UTP14C, VPS29, VRK1, XRCC6

Column: NIHMS1554664-supplement-Sup_DataSet_6.xlsx-GO_Neuron_SCZ-Unnamed_39
Genes (126): AADAT, ABL1, ADGRB1, AKT3, ANKRD26, AP2A1, ARL3, ARPC3, ATG7, ATP6V0D1, AURKA, BDH2, BLM, BMP10, BRAF, BUB1B, CA8, CACNG7, CALM3, CAMK1, CASP2, CDC42, CDC5L, CDH5, CHAC1, CHRNB2, CIB2, CLCN3, CLIP1, CLTA, CMTM6, COL1A2, COQ8B, CRK, CTNND1, DBT, DCLK3, DNAJA3, DNAJB2, DRD2, DVL1, ELAVL2, EPB41L5, ERBB4, ERN1, ESR1, FAAH, FBN1, FXYD2, GATA4, GNAT1, GOT2, HDAC4, HERC2, HIF1A, HOXB2, IDUA, IL17F, INPP5F, KIF2A, KNL1, LFNG, LSM14A, MAPK3, MAPT, MERTK, METTL16, MVK, MYLK2, MYO1B, MYO5C, MYSM1, NAA20, NADSYN1, NOLC1, NUMB, OPRD1, PANX2, PCSK5, PDE4D, PEX5, PITPNB, PLA2G4C, PLAA, PLEKHG2, PNP, POLR2I, PPM1A, PPP1R3B, PPP1R9A, PRDM10, PRIMPOL, PSEN1, RAB14, RAB2A, ROBO1, RPA1, SACS, SCN9A, SLC39A8, SLC44A2, SLC6A3, SLC9A1, SMPD3, SNX25, SPOCK1, SPOUT1, ST6GALNAC6, SYT10, SYT4, TADA3, TAF1B, TANC1, TEK, TLR2, TNKS, TOR1A, TRAK1, TRPS1, UBE2D3, USP33, USP36, WNT8A, ZAP70, ZNF451, ZNF580

Column: NIHMS1554664-supplement-Sup_DataSet_6.xlsx-GO_Neuron_SCZ-Unnamed_40
Genes (125): ABCC1, ABCC9, ACOT13, ACOT2, ADRM1, ANKRD27, APC, ASL, ATP1B1, ATR, AZIN2, B3GALT2, BAG4, BBS4, BBS7, BCL3, BECN1, BLOC1S4, BMAL1, BRD8, CACNB2, CDC25B, CEBPG, CERS5, CFC1, CHRAC1, CHRM3, CLCN3, CNOT7, CTSC, CYLD, DAB2IP, DYNC1I2, EIF2B4, EIF3A, EN1, EPHA10, EPHB6, ERBB4, F7, FCRL3, FGF12, FOXA1, FOXP2, GIGYF2, GPC1, HNRNPH3, HPGD, HYAL1, IFNA7, IZUMO1, KIF1C, KIF21B, KIF3B, KLF15, MAG, MAPK15, MAPK3, MAPKAPK5, MAU2, MED16, MED23, MIP, MSL2, NABP2, NCAN, NDUFS8, NGDN, NME1, NSUN5, P2RY1, PCDHB1, PDGFD, PEX2, PHACTR1, PLA2G15, PLCB2, POLR1F, PPP1R14B, PPP1R1C, PPP2R2A, PRKCD, PRKN, PRTFDC1, PSME1, PTK2B, RAB20, RAPGEF4, RBPJ, RTN4, SCN9A, SEC13, SEC14L1, SKI, SLC22A17, SLC39A5, SLC6A4, SLC9C2, SMG5, SNX8, SOX11, SRP68, STK11, STX2, SULT1E1, SUMO1, SYT15, TACR1, TLN1, TNPO2, TP63, TRMT61B, TRPA1, TRPM7, TSPAN15, TTLL11, TUBG1, USP42, UTRN, VMA22, WBP2NL, WNT5A, WRN, ZNF148, ZNF451

Column: NIHMS1554664-supplement-Sup_DataSet_6.xlsx-GO_Neuron_SCZ-Unnamed_41
Genes (123): ACAA2, ACAT1, ACSBG1, ADAR, AKAP6, ALDH1A1, ATP6V1C2, BBS5, BLMH, CADM2, CAMKV, CAP2, CAPN3, CD151, CDK9, CDON, CERS2, CFL1, CLDN5, CLSPN, CPEB3, CPPED1, CSF3, DERL1, DLG4, DMAP1, DNAJC2, EHHADH, ELOVL3, EPHB4, ERCC4, F2, FGF2, GAD1, GATA5, GIGYF2, GIT2, GRIN1, HAMP, HEATR1, HLTF, HMGCR, HNRNPM, HSP90AB1, IFNA14, IFNA6, IFT172, IFT38, IL15, IRAK3, JAK1, KCNIP3, KIF1A, KIF1C, KLF1, KLF4, LARGE2, LCP1, MAPT, MAST3, MOB4, MTRF1L, MYO1G, NCOA6, NME2, NPR1, NRG1, NTM, NTRK3, P2RX3, P2RX4, PCM1, PHKB, PHOX2A, PIK3R2, PLA2G4C, PMF1, POLD2, PPP6R3, PPT1, PRKCD, PSMC5, PTBP2, PTGS2, PTK2, PYGO1, RAB29, RAB5A, RB1, RHBG, RIMKLA, RORA, SELENOS, SHMT2, SIRAL1, SLC39A6, SLC9B1, SNCA, SNX17, SNX25, SPN, STK11, STXBP3, SYT3, SYVN1, TBC1D10A, TNFRSF10A, TNNT2, TNR, TOMM20, TOP2A, TOR1A, TRIM28, TTBK2, TWF2, UBXN2A, UCP1, UNC13D, USP13, VPS4A, WNT9B, YKT6, ZBTB48

Column: NIHMS1554664-supplement-Sup_DataSet_6.xlsx-GO_Neuron_SCZ-Unnamed_42
Genes (122): ABHD14B, ACACB, ADCY3, ALDH1A2, ALDH5A1, ANKLE2, AP3B2, APP, ATP6V0D2, ATP6V1B2, B4GALT2, BCAN, BCL2, BHMT, BLOC1S2, BMPR2, BTBD1, C1QBP, CASP8, CCDC85C, CDO1, CERK, CLASP2, CNEP1R1, CNTN2, COBL, COL7A1, CPEB1, CPT1A, CPT1C, CRY2, CRYL1, CTC1, DCP2, DISP2, DNAJB5, DNM2, DNTT, DSCAML1, EDEM2, EEF2K, EHD1, EPB41L4B, EPHX2, EYA1, FICD, FSTL3, GBF1, GFRA3, GGT1, GLMP, H2AZ2, HOXB4, HOXB5, HRAS, ID2, IFNA13, IFNA8, IHH, KAT2A, KCNA2, KCNC2, KCNJ5, KIF3A, KMT5A, LBX1, LEF1, LMTK2, LRP5, MAG, MICAL1, MOV10L1, MYO1G, NAA38, NAT8, NCSTN, NEK1, NUP50, ONECUT2, PARK7, PDPK1, PDPN, PFAS, PLA2G4C, POLR2E, POSTN, PPARGC1A, PPP1R9A, PPP2R5E, PRMT7, PSMD5, REEP2, RELA, SELENOK, SGMS2, SIPA1L3, SLC4A2, SMAD3, SNAP29, SNX6, SPRY2, SPTBN1, SRF, STK11, STRN, STX12, STX1A, SYT4, TACR3, TCHP, TDG, TEN1, TIMM22, TIPE3, TLN1, TNN, TRPM7, TSG101, USPL1, VCP, VTN, WRAP53

Column: NIHMS1554664-supplement-Sup_DataSet_6.xlsx-GO_Neuron_SCZ-Unnamed_43
Genes (121): ABCB11, ACP2, ACSL3, ALOXE3, AP1B1, APOA5, ARID1A, ARL3, ATP6V0D2, AVPR1A, BBS7, BCKDK, C1QTNF5, CAPZA1, CARM1, CCL21, CCN1, CDH4, CDK5R1, CEP162, CHMP1B, CKB, CNTN6, CTSA, DCDC2, DDX5, DGKD, DNAJA4, DNAJC2, EFNA4, EIF2B2, EP400, ERMN, ETFDH, GAMT, GCDH, GLUL, GOSR1, GPRC6A, GSN, HEG1, HMG20B, HPN, HPS3, HSCB, IDH3A, IFNA17, IRS2, ITPK1, JAM3, JMJD6, KANSL3, KCNC1, KCNJ8, KDM4C, KIF1A, KLC3, KMT2A, KPNA2, KYNU, LIMK1, LSM14A, MAPK15, MASTL, MPHOSPH10, MRPL2, MRTFA, MTPAP, MYH8, MYO3A, NSFL1C, NUDT1, NUP62, PAOX, PCDHA7, PEMT, PHKG1, PLEKHB2, PLET1, POLK, PPP2CB, PPP3CA, PREB, PSMD8, PTK2B, RABL2B, RAPGEF2, RB1, RIMS3, RPS11, SF3A1, SFXN5, SGCD, SH2D3C, SH3RF2, SLC29A1, SLC38A2, SORBS1, SOS1, SPOUT1, SPTSSA, SRA1, SRI, STAM2, STAT6, SUGT1, SUMO1, SV2A, TAF5, TCAP, TGFB3, TSACC, TTLL13, UBAC2, ULK3, USP46, VAMP8, VANGL2, VPS29, XXYLT1, ZBTB16

Column: NIHMS1554664-supplement-Sup_DataSet_6.xlsx-GO_Neuron_SCZ-Unnamed_44
Genes (113): ABCD2, ABI1, ABL1, ABL2, ACTN2, ADAP1, AFG3L2, ALB, ANAPC5, APOA4, AS3MT, ASS1, ATP2A2, ATP6V1G3, ATXN3, BBS4, BOD1, CACYBP, CALM1, CAPRIN2, CBLIF, CBX1, CCND1, CCT7, CDC42, CDC42EP2, CDH5, CDK5, CDK5R2, CHIC2, CNN3, CREB1, CUEDC2, DNAJB2, DVL1, ELF1, EPB42, EPO, ERBB3, FAM20C, GOT1, GPD1, GRIN1, GTSE1, HARS2, HMGCL, HNMT, HPS6, HTR1B, IKBKB, IL2RA, JAK2, JOSD1, KCND3, KCNJ2, LMF2, LRP12, LUC7L3, MARK1, MBD2, MED12L, MORF4L1, MTOR, MTPN, MYH10, NPAP1, NSF, NUMA1, ODAD1, OPN4, OPRD1, PARK7, PARP16, PCDHB2, PENK, PKD2, PML, POLR1B, PON3, PPM1A, PPP2R2B, PRKACB, PSEN1, PTGES3, PTGIS, RBM14, RELN, RGS16, RPL13A, SEC22A, SERPINE2, SKA3, SLC25A37, SLC26A5, SLC8A2, SLX4, SMAD2, SMPD1, SNRPD3, STAM2, STAT3, SYNGR1, TBC1D2, TBC1D24, TBC1D5, TIMM50, TLCD3B, TSHZ3, TTLL3, UFSP2, UNC13C, VPS72, ZNF365

Column: NIHMS1554664-supplement-Sup_DataSet_6.xlsx-GO_Neuron_SCZ-Unnamed_45
Genes (111): ACMSD, ACOT2, ACTR2, ADAM15, ADAM7, ADIPOQ, AGTR1, ANKLE2, AP1G1, AP2A2, AREG, ARPC4-TTLL3, ATP2A2, ATP2A3, ATP5F1A, BCL2, CASP2, CCDC66, CDC25A, CDCA5, CDK5, CDKN1A, CDX2, CHKA, CREB1, CTSC, CTSL, CXCL12, DEGS2, DMPK, DNAH11, DNAJB6, DRD2, DYNC1LI2, F3, FKBP1B, GIPC1, GPR161, IPPK, JAK2, KATNB1, KCNK4, KCNN3, KLF12, KMT2A, KPNA4, MAPK8IP1, MCCC1, MCRS1, MED28, MTHFR, MYH11, MYH2, MYH9, MYLK, NCKAP1L, NDC80, NIBAN2, NMT2, NPPA, NRP1, NSUN6, OAS3, PARK7, PARP15, PCCB, PCDHB13, PCDHB3, PDGFB, PFDN2, PHACTR4, PHF12, PLK1, POLG, PON2, PPP1R1B, PPP2CA, PTPN23, PTPRS, RBSN, RDX, RNF185, RNF43, RPS13, RPS6KA5, SERINC3, SLC27A1, SLC39A4, SNX17, SPACA1, SPPL3, SRC, STAT3, STOX1, STX16, TAB1, TBC1D32, TBR1, TCF3, TCF7L2, TENM2, TFIP11, THUMPD3, TOR1A, USP48, VPS26B, VPS36, VTI1B, WLS, WNT5B, XPNPEP3

Column: NIHMS1554664-supplement-Sup_DataSet_6.xlsx-GO_Neuron_SCZ-Unnamed_46
Genes (110): ABI2, ACSBG2, ADCYAP1, APBA1, ARRB1, ASTN1, ATP5MC3, BHMT2, CCT6A, CDC14B, CDC23, CDH5, CDHR4, CDK5R1, CHUK, CRBN, CTBP2, CTNNAL1, CTSC, DAO, DGUOK, DLST, DMXL1, DYRK1B, EEF1A2, EGFR, ENG, ENY2, EP300, EPHA10, GJA1, GNB1, GNS, GRAP2, GRB14, GRIN2A, GRK4, GRPEL2, GSS, HOXB2, HSPD1, IL4R, INPP5D, IRS2, KCNG2, KCNIP2, KIF20B, KIF21B, LCN2, MAP2K4, MAPKAP1, MCM6, MIS12, MLIP, MPL, MYH6, MYO18B, NAA11, NAPB, NCF1, NR4A2, NUP88, NUP98, OAS2, ORMDL3, PCDHB7, PDE1B, PHOX2B, PLAA, PLCG1, PMEPA1, POM121, PPM1F, PPME1, PPP1R15B, PREX1, PRKCB, PSMC6, PTGR1, PTPRJ, PTPRZ1, RAF1, RANBP1, RBPJ, RIT1, RND2, RPAIN, S100A7, SEC16B, SET, SLC44A5, SMG5, SMYD5, SNU13, SPRY2, ST20-MTHFS, SZT2, TBC1D14, TFRC, TMBIM6, TRMT9B, TRPV4, TXNL4A, UFD1, USP5, VIL1, WASL, WDPCP, ZEB2, ZNF365

Column: NIHMS1554664-supplement-Sup_DataSet_6.xlsx-GO_Neuron_SCZ-Unnamed_47
Genes (107): ABCB6, ABITRAM, ACTG1, ADAM10, AKAP5, AKAP9, AQP11, ARAP3, ARHGAP21, ATP6V0D1, ATP6V1C1, BAG5, BCL2, CCDC14, CERS6, CHMP7, CHPT1, CMAS, CPEB1, CPSF6, CREBL2, CSNK1G2, CTNNA2, CTSG, CTSV, CXCL12, CYP2E1, DBH, DCDC2, DCUN1D5, DLST, DYNC1LI2, ECI2, ELOVL3, EPHA5, FCGR2B, FCHSD1, FLRT3, FOXA1, FOXO1, GDPD1, GIGYF2, GLS, HCN3, HDGF, HECTD3, HNRNPD, HSD11B2, HSP90AB1, IFT25, IGLL1, IGSF10, IPO4, ITGAV, ITPKB, KIF17, KLC4, LIMK1, MAP1LC3A, MLH1, MLX, MRGPRX2, MTOR, MYH9, NTRK2, PCDHB15, PCM1, PIK3CD, PINK1, PINX1, PKHD1, PLK1, POGZ, POLR2F, PPARGC1A, PPP2R2A, PPP3CB, PPP6R3, PSAT1, PSMA3, PTBP2, PTPRT, RHCG, RNF207, SCN5A, SENP6, SHQ1, SLC39A12, SNX19, SNX27, SORL1, SRF, STAT3, STK4, TAF12, TBC1D10A, TBC1D13, TCF7L2, TP73, TRHDE, TRMO, TYRP1, VRK1, WNT1, WNT5A, ZBTB1, ZDHHC5

Column: NIHMS1554664-supplement-Sup_DataSet_6.xlsx-GO_Neuron_SCZ-Unnamed_48
Genes (106): ADAM11, ADCYAP1, APOBEC1, APP, ATP2B2, AZIN1, B3GALT1, BAG1, BPGM, BRPF1, C1QTNF3, CASTOR1, CCT6A, CDK5R1, CLN5, CNNM1, CREB3L4, CUX2, DCLK2, DDX6, DLG5, DYNC1I2, EDNRA, EFNA5, ELFN1, EPB41L5, G3BP1, GABRG2, GLS2, GNGT1, GPAM, HIF1A, HSPE1, IDH2, IFT172, IFT52, INPP5F, IRS2, KANSL1, KLC1, LDB2, LEF1, LPCAT3, LRRC59, MINPP1, MTG2, MTOR, MYH15, MYO1G, MYOT, NAAA, NIPSNAP1, NOL11, NR4A2, PARD3, PDE4B, PDGFB, PIN1, PKD1L1, PKD2L1, PLEKHB2, PLXNB2, PPARD, PTGDS, RAB39A, RAB5A, RANBP1, RCAN1, RDX, RFTN1, RHOA, RNF111, RNGTT, RSPH4A, SCUBE3, SIX4, SLA2, SLC12A5, SLC30A6, SNX19, SPNS2, SPRY2, SSTR4, STIP1, SYK, SYT5, TBC1D15, TBX21, TDG, TEN1, TERF1, TGFBR1, THUMPD2, TNKS, TNNI3, TOMM20L, TP73, TRAF5, TUBB2A, UNC13B, USP4, WDPCP, WNT5A, YWHAH, ZMAT5, ZMIZ2

Column: NIHMS1554664-supplement-Sup_DataSet_6.xlsx-GO_Neuron_SCZ-Unnamed_49
Genes (102): ABCA1, ACTA1, ACTR2, ALDH1A3, ARHGAP21, ASIC3, ATF4, ATP5MC1, ATXN1, BASP1, BCL2, BNIP1, CACNA1A, CALM3, CCT8, CKAP5, CPT1B, CTSZ, CYP2C18, DCHS2, DPP8, DRD2, EGF, EGFR, ELOVL7, EPC1, EPHB4, EXOC4, FBXO11, FGB, FGF12, GATA2, GCG, GLI2, GLUL, GPLD1, GPS2, GSN, HSD17B4, IDH3B, ITPR2, KCNA5, KCNC1, KIF12, KPNA5, LAMTOR2, LHPP, MAK, MAPK14, MAPK8, MEF2A, MRPL37, MYOM1, P2RX3, PANK3, PARD3, PDIA6, PFDN5, PIBF1, PLXNA1, PML, PPP1CC, PRG3, PRMT7, PSKH1, PSMC1, RAPGEF3, RBFOX2, RHOC, RTEL1, SCARB2, SERPINH1, SGCZ, SGSM3, SH3RF1, SIX2, SKI, SLC25A28, SLC9A4, SNCA, SRGN, SRSF3, STK4, TBC1D32, TCF7L1, TENT5A, TESK1, TIMELESS, TNN, TRPM3, TUBGCP4, TXN, UGT8, UNC13A, VAC14, VPS33B, WDR12, WDR48, WFIKKN1, WIPF3, XBP1, XRCC5

Column: NIHMS1554664-supplement-Sup_DataSet_6.xlsx-GO_Neuron_SCZ-Unnamed_50
Genes (100): ACSL3, ALOX12, AP2A1, APH1B, ARHGAP32, ASF1A, ASNSD1, ATP13A2, ATP2A1, ATP8B4, BCHE, BIRC7, BUB1B, CACNA1A, CALD1, CHRNB2, CIART, CLGN, CLU, COL7A1, CYLD, CYP2J2, DLG4, DLG5, DNAJB7, EIF2AK4, ESAM, FBXO9, FCRL3, FOXP1, FOXP2, GIT1, GNAQ, HMGA2, KIF22, KLC4, LIG4, LUM, MAP3K12, MAPK8, MAPT, MTMR4, MYO10, NAT16, NCF4, NCOA3, NME5, NRG1, NTRK2, NUFIP1, PARD3, PARK7, PARP11, PCDHB11, PHF5A, PIERCE1, PLCB3, PLCL1, PLIN5, POM121L12, PREX1, PRKCSH, PSEN1, PSMB5, PSMD14, PTK2B, PTK6, PTPN22, PTPRK, RAB11B, RAB38, RAB5A, RAB8B, RASL11B, RBM24, RBX1, RGCC, RNF175, RNLS, RPS6KB1, SCRIB, SETD1B, SFXN2, SIRT2, SKA2, SLC26A11, SLC6A3, SNAP25, SRI, ST8SIA3, TAF12, TENT4A, TNKS, TOM1L1, TPD52, TRIM54, TRPM4, WDR59, WLS, ZFPM1

Column: NIHMS1554664-supplement-Sup_DataSet_6.xlsx-GO_Neuron_SCZ-Unnamed_51
Genes (99): AACS, ACADL, ACTN4, ADH4, AIF1L, ALDH1A3, ANAPC7, ANK3, ARFGEF2, ARL3, ASIC2, ASPH, ATG16L1, ATP13A2, ATP6V0D1, AZIN2, BLOC1S4, CBX4, CDK5R1, CLN5, CPAP, CPT1C, CSF2RB, DAGLA, DENND2A, DRD2, DST, DUSP3, EGF, EIF2AK4, ENKUR, EPHA4, FAM120B, FEZ1, GAK, GBA1, GCA, GOT2, HSP90AA1, IL4R, INO80, IQGAP2, KERA, KIF13A, KIF20A, KIT, LMAN2L, MCEE, MECR, MED1, MRNIP, MYLK2, MYLK3, NAPEPLD, NR4A2, PCDHA9, PDE4B, PIK3R1, PITX1, PPP1R16A, PRMT5, PTGES3, PTK2B, PYCR2, QKI, RAB2A, RDH10, RERE, RPS6KB1, RTRAF, RUNDC3A, SFRP1, SIPA1L1, SKIC8, SLC9A9, SMAD2, SNAP25, SNX6, SPTBN4, SRF, SRSF12, SS18L1, STK3, STXBP4, SYT11, TAF1L, TENT4A, TESPA1, THG1L, TMEM9, TNNT3, TNR, TRIM46, TRIM9, TTL, USP33, VANGL2, WDR36, YY1

Column: NIHMS1554664-supplement-Sup_DataSet_6.xlsx-GO_Neuron_SCZ-Unnamed_52
Genes (94): ACSS3, ADORA1, ADPRS, AGPAT2, AIPL1, ALOXE3, APP, ATP1A1, ATP6V0A2, ATP6V0B, ATP6V0D1, AURKA, AVPR1A, B4GALT1, BAIAP2L2, BBS5, BLOC1S2, BRD8, C1QL1, C1QTNF3, CACNA1C, CALR, CDH17, CDH8, CDKN1C, COL1A1, CPEB4, CXADR, FADS2, FLT1, GADL1, GRPEL1, HAAO, HACL2, HASPIN, HEATR3, HRC, HSPG2, HYOU1, IMP4, ITGB1, ITSN1, KIF20B, KIF3C, KNTC1, LAMA4, LDB1, LMNB1, LONP2, LRWD1, MACF1, MAP2K6, MAPK8IP1, METTL8, MPP7, MVB12A, MYH14, MYH3, MYO1E, NAALAD2, NCAPD3, NKX2-2, NKX6-1, NPHP3, NRBP1, PARK7, PCDHA8, PDIA3, PLN, PNMT, POLR3G, POTEE, PPME1, PSMA6, RANGAP1, RORA, RPTOR, RTN4, SLC35B3, SLC44A3, SLC5A7, SNW1, SQSTM1, SYT11, SYT4, TEC, TENM2, TMEM106B, TMEM175, TNNI2, USP34, VPS26B, ZHX2, ZIC1

Column: NIHMS1554664-supplement-Sup_DataSet_6.xlsx-GO_Neuron_SCZ-Unnamed_53
Genes (96): ABCB1, ACADM, ALDH7A1, ALOX12B, ANAPC1, ARF4, ARL6, ATP5F1C, ATP6V0C, CALM1, CAMK1D, CCT3, CCT8, CEACAM1, CIT, CTSK, DAAM1, DCUN1D2, DIAPH1, DNAJB8, DST, EFNA4, ENOPH1, FAP, FASN, FBXL2, FXR1, GATA2, GRIP1, GSK3B, HAX1, IFT57, IGHMBP2, IHH, KIF21A, KLHL1, L3MBTL3, LMF1, LRP1, LTA4H, MAPK10, MAPK3, MAST1, MAX, MBP, MEN1, MET, MTMR2, MYH8, MYO5C, NCOA3, NCSTN, NF1, NFKB1, NFKBIA, NIPBL, NSFL1C, OAZ3, ODC1, OPRD1, PABPN1, PANK2, PAPOLG, PCDHA7, PDE4D, PLD2, PNPLA8, POLR1E, POLR3G, PPP1CC, PPP1R1B, PRKCD, PSEN2, PTPDC1, PTPMT1, RAB14, RC3H1, RHEB, RILP, SAG, SERP2, SETDB1, SLC30A7, SMC6, SMTNL1, SPTBN1, SYT6, TBC1D19, TGFBR3, TIAM2, TNR, TRPC4AP, TTLL8, UCHL5, USP6, VTI1A

Column: NIHMS1554664-supplement-Sup_DataSet_6.xlsx-GO_Neuron_SCZ-Unnamed_54
Genes (94): ACHE, ATP4A, ATP5MG, BBS4, BCL2L11, BHMT, BLK, BMP4, BNIP1, BUB1B, CALM1, CAPN2, CAPZA1, CDC20, CDK5, CHRM3, CLN8, CTSD, CUBN, CYP1B1, DGKI, DLG4, DLX1, DNAH1, DVL3, EEF2K, EFNA4-EFNA3, ELMOD1, EPHB1, FASTKD2, FGF10, GC, GNL3, GPHRB, GPX1, GRID2, GTF2H1, GUCY2D, HIPK1, IRF3, ITGB1, KIF21A, KIF3B, LIMK1, LMTK2, LRP1, MACROH2A1, MELTF, MYBPC3, MYO5A, NAA16, NCBP2, NKX2-1, NRGN, OXCT1, P2RX3, PARK7, PARP1, PCDHA5, PCK1, PHF2, PLA2G4A, PNN, PPCS, PPP2R2A, PPP2R5C, PREX1, PRKN, PSEN1, PSMC5, PSME2, PTAFR, PTPN5, RAB11FIP3, RAB31, RGS2, RNF24, SCUBE1, SNCA, SNX19, SNX6, SOX2, STUB1, STX11, SYVN1, TACR3, TBK1, TGFBR2, TMEM87B, TMOD2, UAP1, UCHL1, WNT5A, YWHAQ

Column: NIHMS1554664-supplement-Sup_DataSet_6.xlsx-GO_Neuron_SCZ-Unnamed_55
Genes (92): ACTR3, ACTR8, ARHGEF7, ARPC5, ARRB1, ATP5PD, BABAM2, BAX, BDH2, BMP2, BUB3, CDC42, CHEK2, CHRNB4, CLN3, CLTA, CMTM3, CREB1, CSK, CXXC1, CYP2C9, DLC1, DNAJB4, EGFR, EIF4G1, FCN1, GALNT13, GART, GATA4, GPM6A, GTF2H3, HAND2, HES1, HIPK1, HMGCL, ITGAM, KAT5, KATNB1, KIF16B, KIF2B, KIF5B, LGSN, LYN, LZIC, MAPT, METTL21A, MMD, MYOD1, NFASC, NIPBL, NOG, NRDC, NRXN2, PALLD, PCDHA4, PCNA, PDE1C, PLA2G1B, PLA2G4A, PLA2G6, PLBD2, POLR1G, PPP2R3C, PRPF6, PSMA7, PSMD7, RAB6B, RHBDL1, RHEB, RIC8B, RTN4, SCAMP3, SCN2A, SKIL, SLC12A5, SLC22A3, SNAP25, SPOUT1, STK11, STX6, SYNJ1, SYT5, SZT2, TCF7, TGFBR1, TNS2, TPST2, ULK4, USP22, USP35, WDFY3, WDR12

Column: NIHMS1554664-supplement-Sup_DataSet_6.xlsx-GO_Neuron_SCZ-Unnamed_56
Genes (91): ACHE, ACSBG2, ACTR5, ADAM17, ADGB, AGMAT, AJUBA, AMT, ARFGEF2, ASCL2, ATP6V0D1, ATP6V0E2, AXIN1, BIN1, CALM3, CASP9, CCT3, CENPA, CHMP2A, CHRNA6, CLASP2, CREB3L1, CRNKL1, CTSH, CYP2C8, DGKQ, DHX32, DNLZ, DNM1L, EPHB2, FAAH, FANCL, FARP1, FOXO3, FSHR, GRIN2B, HAUS4, ID2, IHH, KCNH5, KIF21B, KIF26B, KIF2B, KMT2A, LMX1A, MANBA, MYH15, NBN, NCS1, NMUR1, NPRL2, NUCLEOLIN, NUTF2, OPTN, OSTM1, PCDHA2, PPM1H, PPP1R36, PRKAB1, PRKD1, PSPH, RAB14, RAB43, SDCBP, SENP1, SENP2, SHH, SKAP1, SLC4A5, SNF8, SOX17, SPACA7, SPP1, SPTSSB, STAT3, STAU1, STEAP1, STXBP1, TADA2B, TENT4B, TERT, TESK1, TOR1A, TRAF2, TRIM28, TRPV4, TTN, USP25, UTP4, WDR1, YEATS4

Column: NIHMS1554664-supplement-Sup_DataSet_6.xlsx-GO_Neuron_SCZ-Unnamed_57
Genes (90): ACADM, ACAN, AMER2, ATF2, ATP2A2, ATP2B2, BCL10, BCL11A, BEND6, C2orf42, CCDC62, CDC45, CEP170, CLASP2, CPB2, CREB1, CRH, DHX35, DNM1L, DPCD, DUSP16, ECE2, ELMOD3, ELOVL3, EN1, EXTL1, FBXO31, FXN, FYCO1, GGA3, GLUD1, HCN4, HIP1R, KCNA1, KIF17, KIF20B, KLC1, KRAS, LHPP, LIF, LRRK2, MAK, MAP4K1, MEF2C, MRPS14, MYH7, MYO10, P2RX7, P2RY6, PARD6A, PBX1, PCDHA1, PDE6A, PFN1, PIN1, POLR3GL, PTK2, RAD21, RIPK2, SBK1, SEC16B, SF3B1, SGMS1, SH3GL1, SLC27A2, SLC4A2, SNCA, SSTR5, STAT1, STAU1, STX17, SULT4A1, TAF4B, TBC1D24, TBC1D5, TCF3, TCIRG1, TERT, TGFBR2, THBS1, TLR6, TNFAIP3, TNNI3, TRH, TRIM46, USP14, USP16, UTRN, YWHAB, ZDHHC21

Column: NIHMS1554664-supplement-Sup_DataSet_6.xlsx-GO_Neuron_SCZ-Unnamed_58
Genes (89): AAAS, ACSS2, ADORA1, ADRA1A, APIP, ATP6V0A2, BCL9L, BECN1, BHMT, CALM2, CALR, CAMTA1, CANX, CD1E, CDK5R2, CELF4, CYP1A1, DACT1, DNAI4, DRD2, EDEM2, EIF2B5, ENAH, EPHX2, FEZ1, FRMD6, GGA2, GMFG, GRPEL2, HAT1, HNRNPK, KIF14, KLHL21, KYAT1, LANCL2, LMTK2, LPCAT4, LPIN3, LRRK2, LTBR, MAP3K12, MAX, MEIS2, MESP1, MSH2, MTERF4, MTPAP, MYO1E, NCK1, NFIC, NKX6-1, PARK7, PCDH17, PCDHA13, PDE6B, PLA2G2D, PLAT, POLK, PRKAR1A, PRKCI, PRKD2, PRP4K, PSEN1, PTPN6, PTPRC, RACK1, RASGRP4, RGS2, SEC22A, SHH, SLC11A2, SLC39A13, SLC9A1, SLC9A8, SMAD6, SMAD7, SOS1, SPEG, SPIDR, SUMO1, SYTL2, TBC1D14, TICAM1, TIMP4, TP53INP1, TTBK1, UBE2I, UBE2L6, UCHL3

Column: NIHMS1554664-supplement-Sup_DataSet_6.xlsx-GO_Neuron_SCZ-Unnamed_59
Genes (88): AASDHPPT, ACSL3, ADGRB3, ANKRD2, AP1G1, APOA1, APOE, ATP13A2, ATP6V0C, BECN1, BTRC, C2CD3, CACYBP, CALM1, CCT2, CDK5R1, CERS1, COPA, CPNE5, CREB1, CXADR, CYLD, CYP1A2, DLC1, DLG4, DRD3, EGFR, EIF2S1, EMILIN1, EPB41, EPB42, EPO, ERRFI1, GNL3, GPLD1, HERC1, HIP1R, HOOK2, HRAS, IQUB, JAM3, KATNB1, KCNIP2, KIF5A, LDB1, LHB, MAML1, MAP3K8, MAPK14, MCOLN1, MRPS2, MTSS2, MYH3, MYO3A, MYOD1, NEK7, NFATC3, NSD3, PCDHGC3, PHF21A, PIK3R1, POLM, POLR2C, PPP1R13B, PPP1R15B, PPT1, PSMD7, RAB39A, RCAN2, RNF111, RNGTT, SELENBP1, SENP5, SLC26A6, SRSF4, STAC, SULT1B1, SUMO1, SYT16, TMEM175, TMEM67, TPM1, TTK, TYK2, UCN, USP31, WDR35, ZDHHC22

Column: NIHMS1554664-supplement-Sup_DataSet_6.xlsx-GO_Neuron_SCZ-Unnamed_60
Genes (87): AANAT, ACTG1, AGT, ALDH6A1, ATP4B, ATP6V0D1, BFAR, BSN, CACNA1A, CAMK2D, CANX, CARD8, CAV1, CCT2, CLK4, COPS5, CRYZ, DIAPH1, DMXL2, DNAH7, DST, DUSP11, EIF2AK1, EN2, EPHB1, ERBB4, ESRP2, EVC, FBN2, HIP1R, HSP90AB1, HTR1A, IFNA5, IPO13, KDSR, LBH, MAPK7, MAVS, MCCC2, MOCS3, MRM2, MSH6, MYL2, MYO1E, NCSTN, NLRC4, NRN1, NTMT1, ODAD2, OPTN, PCDHB8, PCDHGC5, PCYT1A, PDCD6IP, PEMT, PINK1, PLCL2, PLEKHA7, PLK1, PLOD2, PNLIP, PPP1R3B, PTGIS, PTP4A1, RILP, SCARA5, SDC3, SEPTIN4, SHH, SIPA1L2, SLC27A3, SMAD3, SNAPIN, SNX6, SORBS1, TACR1, TDG, TERF2IP, TPM3, TRPM1, UBXN11, USP31, VMA12, VNN1, VPS4A, ZDHHC20, ZMPSTE24

Column: NIHMS1554664-supplement-Sup_DataSet_6.xlsx-GO_Neuron_SCZ-Unnamed_61
Genes (86): ABHD17A, ACADS, ACSM2A, ACTA1, AGBL5, ANK2, ANKRD27, ARFGEF2, ARL13B, ATF4, ATP2A1, ATP5F1D, AXIN2, BDNF, CAPN10, CCL19, CCP110, CDK5, CFAP221, CNTROB, CRIPTO, CTSS, DDB2, DESI2, DNAH3, DYNC2I2, EDN2, ENG, ENO3, EPM2A, FCER1G, FLRT3, FMNL1, GATA2, GRAMD2B, GSTO1, GTF3C3, HCN3, HPN, HSD17B4, HSP90B1, IFNA16, LNPEP, MED20, MSX2, MTHFD2L, NEK11, NUBP2, OAZ2, OTX2, P2RX7, PAM, PARK7, PATL1, PCDHB10, PCDHGC4, PHACTR1, PLBD1, PLK1, PPIB, PPP1R14B, PPP1R1B, PPP1R9A, PRSS12, PTBP2, RAB3GAP2, RAN, RBM15, SHC1, SLC30A1, SMARCC2, SNAP25, SNRNP70, SNX10, SPPL3, SRI, STAT1, SYT6, TBR1, TGFB1I1, TNS4, TRPM7, UBR5, WDR81, ZFAND2B, ZNF385B

Column: NIHMS1554664-supplement-Sup_DataSet_6.xlsx-GO_Neuron_SCZ-Unnamed_62
Genes (84): AIG1, ANK3, ARAP3, AVPR1B, BAX, BBS9, BTRC, CAMKV, CCDC93, CFAP53, CFL1, CHRNB2, CKB, CTNND2, DAPK3, DCAF1, DENND3, DHPS, DMC1, EFHC1, EXOC1, FABP3, FCN1, FLRT1, GOT2, GYG1, HNMT, IFT43, IGF2BP1, IGFBP2, LMNA, LRRC4, MAPKAPK3, MCRS1, MDM2, MEN1, MIS12, MTSS2, MVK, NCK1, NMRK2, NOP53, NQO1, NTMT1, NUP43, PCDHAC2, PDCD6IP, PDPK1, PLA2G5, PMPCB, POGLUT1, POLR1B, PPIB, PPP1R8, PPP2R5D, PRND, PTK2B, RAB11B, RAB5A, SCN1A, SCRG1, SERINC5, SF3A2, SFPQ, SGTA, SNX14, SRF, STARD9, SUCLA2, SYT11, SYT5, SYTL1, TBC1D10B, TESK1, TLR2, TOB1, TRIM23, UBXN2A, USP45, VPS28, WBP2, WHAMM, YWHAB, ZNF609

Column: NIHMS1554664-supplement-Sup_DataSet_6.xlsx-GO_Neuron_SCZ-Unnamed_63
Genes (85): ABAT, ABHD17A, ACSBG2, ACTC1, ACVR2B, AHSP, AKAP6, ANG, ANKLE2, ARL4A, ATP6V0A2, BAAT, BABAM1, BRSK2, CALM3, CAMK2D, CAMKK2, CASP2, CAV1, CDH2, CHMP2A, CHRNA2, COMMD1, CSF2, CTSB, CYTH2, DDX46, DERL1, DNAI3, DNAL4, DUSP22, ELP3, ENO2, ENY2, ESCO2, FCRL3, GADD45A, GBX2, GNAS, GPT2, GRIK2, HMGA2, IFT74, IKZF5, KIF18A, KIF5B, KIF7, KLC1, MACF1, MRPS7, MYOCD, NCAPH, NLRP1, NMT1, NOVA2, NPRL2, PADI2, PCDHAC1, PDE1B, PDGFD, PDGFRB, PDIA3, PHKG1, PRDM8, PREP, PTGES2, RARB, RBM25, RERE, RFWD3, SLC38A2, SMAD2, SOX1, SPTSSB, SQSTM1, STAMBP, STRA6, SYT14, SYT6, SYVN1, TEC, TEP1, TGFBR2, TMEM108, WASF3

Column: NIHMS1554664-supplement-Sup_DataSet_6.xlsx-GO_Neuron_SCZ-Unnamed_64
Genes (85): ACTN2, ADCY3, ADRA1A, AFMID, ANK2, ANKZF1, ARID1A, ARRB1, ASPG, ATOX1, ATP5MGL, ATP6V0C, C2CD3, CACTIN, CAMK1, CKAP5, CNTN2, CYP2E1, DNAI1, EGR2, EIF2AK4, ETF1, EVPL, FOXP1, FRK, GBA1, GNB4, GPD1L, HIP1R, HSPA6, KCNC2, KCNE4, KIF26B, KLHL21, LCAT, LRP4, MACF1, MPRIP, MYH9, NEK4, NHP2, PCDHA11, PLIN5, POLN, PPM1G, PRKCI, PROP1, PTGES, RANBP1, RGS14, RNF31, RTTN, SARDH, SEMA4C, SERPINE2, SH2B2, SH3GLB1, SIGMAR1, SLC2A1, SMAD4, SMPD1, SNAPIN, SULT6B1, SYK, TBC1D10C, TBC1D15, TBC1D5, TDP2, TDRD9, TESC, TFPT, TFR2, THRB, TNKS, TNPO2, TRAP1, TRAPPC12, TRPV6, UBE2Q1, UBXN1, USP22, USP40, USP42, VPS36, XPA
